Paper: PMC4251537
Gene lists read by software from the paper's tables and supplementary files (Rummagene). Names were converted to human gene symbols, whatever the organism studied; row order is not kept.

Column: dddt-8-2359.nxml--Target_protein
Caption: Table 3, which corresponded to significantly reduced CCL2 serum levels in plt/plt/Ldlr−/− mice (P=0.0111, **Table 4**)  Multiplex ELISA results for different cytokines and chemokines in blood serum of miceCCL2 (MCP-1)CCL3CCL5TNFαIFNγIL-1αIL-1βIL-2IL-3IL-4IL-5IL-6IL-10IL-12IL-17
Genes (9): IL4, CCL3, CCL5, IL6, IL10, IL3, IL2, IL17A, IL5
